Gene lists read by software from the paper's tables and supplementary files (Rummagene). Names were converted to human gene symbols, whatever the organism studied; row order is not kept.

Genes (1981): AAAS, AAMP, AAR2, AARS1, AASDHPPT, AATF, ABCE1, ABCF1, ABCF2, ABR, ABRAXAS1, ABT1, ABTB2, ACACA, ACAD9, ACADVL, ACAT2, ACBD3, ACIN1, ACLY, ACO2, ACP1, ACSL1, ACTG1, ACTL6A, ACTN1, ACTN4, ACTR1A, ACTR2, ACTR3, ADAR, ADD1, ADGRA3, ADNP, ADSS2, AFG3L2, AFTPH, AGO2, AHCY, AHSA1, AIF1, AIFM1, AIMP1, AIMP2, AIP, AK2, AKAP17A, AKAP8, AKAP8L, AKR7A2, ALDH18A1, ALDH1B1, ALDOA, ALDOC, ALKBH4, ALMS1, ALPK1, ALYREF, ANAPC1, ANAPC2, ANAPC4, ANAPC7, ANP32A, ANPEP, ANXA1, ANXA11, ANXA6, ANXA7, AP1G1, AP1M1, AP2A1, AP2B1, AP2M1, AP2S1, AP3B1, AP3D1, APEH, APEX1, APRT, AQR, ARAP1, ARCN1, ARFGAP1, ARG1, ARGLU1, ARHGAP1, ARHGAP30, ARHGAP35, ARHGAP4, ARHGAP45, ARHGDIA, ARHGDIB, ARHGEF1, ARHGEF2, ARHGEF39, ARHGEF40, ARL6IP4, ARL8B, ARMC8, ARMCX3, ARPC1B, ARPC2, ARPC3, ARPC5, ARRB1, ARRDC1, ASCC3, ASF1B, ASPM, ASS1, ATAD2, ATF1, ATG3, ATG7, ATIC, ATM, ATP1A1, ATP1B3, ATP2A2, ATP5F1A, ATP5F1B, ATP5F1C, ATP5MG, ATP5PB, ATP5PD, ATP5PO, ATP6V0D1, ATP6V1A, ATP6V1B2, ATP6V1E1, ATP6V1G1, ATXN10, AURKA, AURKB, AZU1, BABAM1, BAG2, BAG4, BAG5, BANF1, BAX, BCAP31, BCAS2, BCCIP, BCLAF1, BIRC6, BLM, BMP1, BOLA2, BOP1, BRAP, BRAT1, BRCA2, BRCC3, BRIX1, BSG, BTBD10, BTF3, BTK, BUB3, BUD31, BYSL, BZW1, C18orf21, C1QA, C1orf35, C2CD5, C8orf33, CAB39, CACYBP, CAD, CALCOCO1, CALCOCO2, CALML5, CALR, CALU, CAND1, CANX, CAP1, CAPG, CAPN1, CAPN7, CAPNS1, CAPRIN1, CAPZA1, CAPZA2, CAPZB, CARD9, CARS1, CASP14, CASP3, CAT, CBFA2T3, CBFB, CBR1, CBX3, CBX5, CC2D1A, CCAR1, CCAR2, CCDC106, CCDC12, CCDC124, CCDC137, CCDC47, CCDC59, CCDC61, CCDC86, CCM2, CCT2, CCT3, CCT4, CCT5, CCT6A, CCT7, CCT8, CD44, CDC123, CDC16, CDC20, CDC23, CDC37, CDC42, CDC5L, CDK13, CDK2, CDK5, CDK6, CDK9, CDKN2C, CEBPA, CEBPB, CEBPZ, CELF2, CENPE, CENPF, CEP128, CEP131, CEP192, CEP55, CEP85, CEP97, CFAP20, CFL1, CHAMP1, CHCHD3, CHD1, CHD4, CHD7, CHD8, CHEK1, CHERP, CHI3L1, CHMP1A, CHMP4B, CHTF18, CIAO1, CIAPIN1, CIRBP, CIRSR, CISD3, CIT, CKAP5, CLEC11A, CLIC1, CLINT1, CLIP1, CLPB, CLPX, CLTC, CLUH, CMAS, CMSS1, CNBP, CNDP2, CNN2, CNOT1, CNOT12, CNOT2, CNOT9, CNP, CNTRL, COA3, COL1A1, COL1A2, COLGALT1, COPA, COPB2, COPE, COPG1, COPS2, COPS3, COPS4, COPS5, COPS6, COPZ1, CORO1A, CORO1B, CORO1C, COTL1, COX4I1, COX5A, COX5B, CPNE7, CPOX, CPSF1, CPSF2, CPSF3, CPSF4, CPSF6, CPT1A, CRKL, CRNKL1, CS, CSDE1, CSE1L, CSK, CSNK1A1, CSNK1D, CSNK2A2, CSTA, CSTF1, CTBP1, CTBP2, CTCF, CTNNBL1, CTPS1, CTR9, CTSD, CTSG, CTSZ, CTU1, CUL3, CUL5, CWC25, CXXC1, CYC1, CYFIP1, DAD1, DAP3, DARS1, DBN1, DBNL, DCAF13, DCAF7, DCAF8, DCD, DCLRE1A, DCPS, DCTN2, DCTN3, DCTPP1, DCXR, DDB1, DDHD1, DDOST, DDX1, DDX10, DDX17, DDX18, DDX21, DDX23, DDX24, DDX27, DDX28, DDX31, DDX39B, DDX3X, DDX3Y, DDX41, DDX42, DDX46, DDX47, DDX49, DDX5, DDX50, DDX52, DDX54, DDX55, DDX56, DDX6, DECR1, DECR2, DEF6, DEK, DENND3, DENND4A, DENR, DGKZ, DHX15, DHX16, DHX30, DHX32, DHX33, DHX35, DHX36, DHX37, DHX8, DHX9, DIABLO, DIAPH1, DICER1, DIMT1, DIP2B, DKC1, DLAT, DLD, DLST, DNA2, DNAJA1, DNAJA2, DNAJA3, DNAJB1, DNAJB11, DNAJB12, DNAJB6, DNAJC10, DNAJC13, DNAJC2, DNAJC21, DNAJC3, DNAJC7, DNAJC8, DNAJC9, DNM2, DNMT1, DOCK10, DOCK2, DOCK7, DOCK8, DOK1, DOK2, DPF2, DPP3, DPP9, DPYSL2, DRG1, DROSHA, DSC1, DSG1, DSP, DSTN, DTYMK, DUS3L, DUSP23, DUSP3, DUT, DYNC1H1, DYNC1I2, EBNA1BP2, ECH1, ECHS1, EDC3, EDC4, EDF1, EEF1AKMT4, EEF1B2, EEF1D, EEF1G, EEF2, EEF2K, EFHD2, EFR3A, EFTUD2, EGFL7, EHBP1, EHMT2, EIF2A, EIF2B1, EIF2B2, EIF2B3, EIF2B4, EIF2B5, EIF2S1, EIF2S2, EIF3A, EIF3B, EIF3D, EIF3E, EIF3F, EIF3G, EIF3H, EIF3I, EIF3J, EIF3K, EIF3L, EIF3M, EIF4A1, EIF4A3, EIF4B, EIF4E, EIF4E2, EIF4G1, EIF4H, EIF5B, EIF6, ELANE, ELAVL1, ELMO1, ELOB, ELOC, ELP1, ELP2, ELP3, EMD, EMG1, EML3, ENO1, ENTR1, ENY2, EPB41, EPB41L2, EPB41L3, EPRS1, EPS15, EPS15L1, ERAL1, ERCC3, ERH, ERI1, ERLIN1, ERLIN2, ERP29, ERP44, ESF1, ESYT1, ESYT2, ETF1, ETFA, ETFB, ETV6, EXOC1, EXOC3, EXOC4, EXOC5, EXOSC1, EXOSC2, EXOSC4, EXOSC6, EXOSC8, EZR, FAAP100, FABP5, FAF1, FAF2, FAH, FAM120A, FAM120B, FAM32A, FAM76B, FARSA, FARSB, FASN, FAU, FBL, FBXO22, FBXO30, FBXO6, FCF1, FCHO1, FDFT1, FDPS, FEN1, FERMT3, FH, FHL3, FIBP, FIP1L1, FKBP5, FKBP8, FLAD1, FLII, FLNA, FLNB, FLOT1, FLOT2, FLT3, FMNL1, FN3KRP, FNDC3B, FOXK1, FRA10AC1, FRG1, FRY, FRYL, FTH1, FTL, FTO, FTSJ1, FTSJ3, FUBP1, FUBP3, FUS, FXR1, FXR2, FYCO1, G3BP1, G6PD, GAB2, GAB3, GADD45GIP1, GAK, GALK1, GANAB, GAPDH, GAPVD1, GAR1, GART, GATAD2A, GBF1, GCAT, GCDH, GCN1, GDAP2, GDI2, GEMIN4, GEMIN5, GET3, GFI1, GGCT, GHDC, GIGYF1, GIGYF2, GLG1, GLIPR2, GLMN, GLO1, GLOD4, GLUL, GLYR1, GMFG, GMIP, GMPS, GNA13, GNA15, GNAI2, GNAI3, GNAS, GNB1, GNB1L, GNB2, GNL1, GNL2, GNL3, GNPAT, GOLGA2, GOT2, GPATCH4, GPI, GPN1, GPS1, GPSM1, GPX1, GPX4, GRB2, GRHPR, GRK2, GRN, GRWD1, GSK3B, GSTK1, GSTO1, GSTP1, GTF2B, GTF2F1, GTF2F2, GTF2I, GTF3A, GTF3C1, GTF3C2, GTF3C3, GTF3C4, GTF3C5, GTPBP1, GTPBP2, GTPBP4, GTSF1, H1-10, H1-2, H1-3, H1-4, H1-5, H2BC14, H2BC3, H4C1, HADHA, HADHB, HARS1, HAT1, HAUS1, HAUS4, HAX1, HBB, HCFC1, HCLS1, HDAC1, HDAC2, HDGF, HDHD5, HDLBP, HEATR1, HEATR3, HEATR5B, HECTD1, HECTD3, HELB, HELLS, HELZ, HENMT1, HERC1, HERC2, HEXIM1, HGH1, HK1, HK2, HLA-A, HLA-B, HMGA1, HMGB1, HMGB2, HMMR, HNRNPA0, HNRNPA2B1, HNRNPA3, HNRNPAB, HNRNPC, HNRNPD, HNRNPDL, HNRNPF, HNRNPH1, HNRNPH2, HNRNPH3, HNRNPK, HNRNPL, HNRNPM, HNRNPR, HNRNPU, HNRNPUL1, HOOK3, HOXA10, HP1BP3, HPRT1, HPS3, HPS6, HSD17B10, HSD17B4, HSP90AA1, HSP90B1, HSPA4, HSPA4L, HSPA5, HSPA8, HSPA9, HSPB1, HSPBP1, HSPD1, HSPH1, HTATSF1, HUWE1, HYOU1, IARS1, IDH2, IDH3B, IGBP1, IGF2BP1, IGF2R, IK, IKBKB, IKZF1, ILF2, ILF3, IMMT, IMP3, IMP4, IMPACT, IMPDH2, INCENP, INF2, INPP5D, INPP5K, INPPL1, INTS13, IPO4, IPO5, IPO7, IQGAP1, IQGAP2, IRF8, ISY1, ITGAL, ITGB1BP1, ITGB2, ITPA, ITPKC, JAK1, JUP, KARS1, KCTD20, KCTD5, KDM1A, KDM2A, KDM3B, KEAP1, KHDRBS1, KHSRP, KIAA0930, KIF2A, KIF2C, KIF5B, KIFC1, KLC1, KLF16, KMT2A, KNOP1, KPNA1, KPNA2, KPNA3, KPNA4, KPNB1, KRI1, KRIT1, KRR1, KRT1, KRT6B, KRT76, KTN1, L3MBTL3, LAMTOR1, LAMTOR2, LANCL1, LANCL2, LAP3, LARP1, LARP4, LARP4B, LARS1, LAS1L, LAT2, LBR, LCP1, LDHA, LDHB, LDLRAP1, LGALS1, LGALS8, LGALS9, LIG1, LIMA1, LIMD1, LIN7C, LMAN2, LMNA, LMNB1, LMNB2, LONP1, LRCH1, LRCH3, LRCH4, LRPPRC, LRRC47, LRRC59, LRRFIP1, LSG1, LSM12, LSM14B, LSM6, LSP1, LUC7L, LUC7L2, LUC7L3, LUZP1, LYAR, LYN, LYPLAL1, LYST, LYZ, MACF1, MACROH2A1, MAD2L1, MAEA, MAFG, MAFK, MAGOHB, MAK16, MAN2B1, MAP1S, MAP2K1, MAP3K20, MAP3K4, MAP4, MAP4K4, MAP7D1, MAPK1, MAPK14, MARCKSL1, MAT2A, MAT2B, MATK, MATR3, MAZ, MCM2, MCM3, MCM4, MCM5, MCM6, MCM7, MCMBP, MCTS1, MDH1, MDH2, MDK, MDN1, ME2, MED17, MED20, MED22, MED23, MEF2D, MEPCE, METAP1, METAP2, METTL13, METTL17, METTL26, MFAP1, MGME1, MIA3, MIB1, MICU1, MIEF1, MIF, MIOS, MKI67, MLLT1, MLST8, MOGS, MORF4L1, MPG, MPHOSPH10, MRC2, MRM1, MRM3, MRPL1, MRPL11, MRPL12, MRPL13, MRPL15, MRPL16, MRPL17, MRPL18, MRPL21, MRPL22, MRPL24, MRPL27, MRPL3, MRPL30, MRPL33, MRPL36, MRPL39, MRPL43, MRPL44, MRPL46, MRPL47, MRPL58, MRPL9, MRPS11, MRPS14, MRPS15, MRPS16, MRPS18A, MRPS18B, MRPS22, MRPS23, MRPS25, MRPS26, MRPS27, MRPS28, MRPS30, MRPS6, MRPS7, MRPS9, MRTO4, MSANTD4, MSH2, MSH6, MSN, MSRA, MTA2, MTCL2, MTDH, MTHFD1, MTHFD1L, MTMR3, MTOR, MTPAP, MTREX, MUS81, MVP, MYBBP1A, MYCBP, MYCBP2, MYDGF, MYH9, MYL6, MYO10, MYO18A, MYO1C, MYO1F, MYO1G, MYO9B, N4BP2L1, NAA15, NAA35, NAA50, NACA, NADK2, NAP1L1, NAP1L4, NARS1, NASP, NAT10, NCAPD2, NCAPG, NCAPG2, NCAPH, NCBP1, NCBP2, NCKAP1L, NCOA5, NDUFA10, NDUFA12, NDUFA2, NDUFA5, NDUFAF7, NDUFB3, NDUFB4, NDUFB9, NDUFS1, NDUFS6, NDUFS7, NEK7, NEK9, NEMF, NF2, NFKB1, NFKB2, NFKBIL1, NGDN, NHERF1, NHP2, NIFK, NIN, NIPSNAP2, NIT2, NMD3, NME7, NNT, NOB1, NOC2L, NOC3L, NOC4L, NOD2, NOL10, NOL11, NOL6, NOL7, NOL9, NOLC1, NOM1, NONO, NOP10, NOP14, NOP16, NOP2, NOP53, NOP56, NOP58, NOSIP, NOTCH1, NPEPPS, NPM1, NRDC, NSA2, NSD2, NSF, NSUN2, NSUN4, NSUN5, NT5DC2, NTMT1, NTPCR, NUBP2, NUCLEOLIN, NUDC, NUDCD1, NUDT16L1, NUDT21, NUDT5, NUMA1, NUMB, NUP107, NUP133, NUP153, NUP155, NUP160, NUP188, NUP205, NUP210, NUP35, NUP37, NUP43, NUP85, NUP88, NUP93, NUP98, OBI1, ODF2, OGDH, OGFR, OGT, OLA1, OPA1, OSBPL3, OSBPL5, OSBPL7, OTUB1, OTUD4, OTULIN, OXCT1, P4HB, PA2G4, PABPC4, PACSIN2, PAFAH1B1, PAFAH1B3, PAICS, PAIP1, PAK1IP1, PAK2, PARK7, PARP1, PARP4, PASK, PATZ1, PBK, PBRM1, PCBP1, PCID2, PCM1, PCMT1, PCMTD1, PCMTD2, PCNA, PCYT1A, PDCD11, PDCD2L, PDCD6, PDCD6IP, PDHA1, PDHB, PDIA3, PDIA4, PDIA5, PDIA6, PDS5A, PDS5B, PEBP1, PELO, PELP1, PES1, PEX1, PFAS, PFDN2, PFKP, PFN1, PGAM5, PGD, PGK1, PGLS, PGP, PHB1, PHB2, PHF5A, PHF6, PHGDH, PHKB, PI4KA, PIH1D1, PIK3AP1, PIK3C3, PIK3CA, PIK3CD, PIK3CG, PIK3R1, PIK3R2, PIK3R4, PIP4K2A, PITHD1, PITX1, PKM, PLAA, PLBD2, PLCG2, PLEC, PLEK, PLEKHG3, PLIN3, PLK1, PLOD1, PLOD3, PLPBP, PM20D2, PML, PMPCB, PNKD, PNN, PNP, POC1A, POLD1, POLD2, POLDIP2, POLR1A, POLR1B, POLR1C, POLR1D, POLR1E, POLR2A, POLR2B, POLR2C, POLR2E, POLR2H, POLRMT, POP1, PPA1, PPHLN1, PPIA, PPIB, PPIE, PPIH, PPIL1, PPIL2, PPM1G, PPP1CA, PPP1CB, PPP1CC, PPP1R18, PPP1R9B, PPP2CB, PPP2R1A, PPP2R2A, PPP6C, PPP6R1, PPP6R2, PPP6R3, PRC1, PRDX1, PRDX2, PRDX3, PRDX4, PRDX5, PRDX6, PREP, PREX1, PRICKLE1, PRKAA1, PRKAR1A, PRKAR2A, PRKCD, PRKCSH, PRKD2, PRKDC, PRKRA, PRMT1, PRMT3, PRMT5, PRP4K, PRPF19, PRPF3, PRPF31, PRPF38A, PRPF4, PRPF40A, PRPF6, PRPF8, PRSS57, PRTN3, PSAT1, PSD4, PSMA1, PSMA2, PSMA3, PSMA4, PSMA5, PSMA6, PSMA7, PSMB1, PSMB10, PSMB2, PSMB3, PSMB4, PSMB5, PSMB6, PSMC1, PSMC2, PSMC3, PSMC4, PSMC5, PSMC6, PSMD1, PSMD11, PSMD12, PSMD13, PSMD14, PSMD2, PSMD3, PSMD6, PSMD7, PSMD9, PSME1, PSME2, PSME3, PSMF1, PSMG2, PTBP1, PTDSS1, PTGES3, PTK2B, PTMA, PTPMT1, PTPN1, PTPN11, PTPN6, PUF60, PUM3, PUS1, PUS7, PWP1, PWP2, PYCARD, PYCR3, PYGL, QTRT2, R3HCC1, RAB10, RAB11FIP1, RAB14, RAB18, RAB1A, RAB1B, RAB21, RAB34, RAB3GAP2, RAB5B, RAB5C, RAB7A, RAB8A, RAC2, RACK1, RAD50, RAD51, RAD51C, RAE1, RALY, RAN, RANBP1, RANBP2, RANBP3, RANBP6, RANBP9, RANGAP1, RAPGEF6, RARS1, RASA3, RASSF2, RB1, RBBP4, RBBP5, RBBP6, RBBP7, RBM12B, RBM14, RBM15, RBM17, RBM23, RBM25, RBM26, RBM27, RBM28, RBM39, RBM6, RBM8A, RBMX, RCC1, RCC1L, RCC2, RCL1, RCN1, RCN2, RCOR1, RECQL4, RELA, RFC1, RFC2, RFC3, RFC4, RFC5, RFTN1, RFXANK, RHOG, RICTOR, RIF1, RIOK1, RIOX1, RIOX2, RMND5A, RNF114, RNF138, RNF20, RNF213, RNF40, RNF41, RNGTT, RNH1, RNPEP, RNPS1, ROCK1, RP2, RP9, RPA1, RPF2, RPIA, RPL10, RPL10A, RPL11, RPL12, RPL13, RPL14, RPL15, RPL18, RPL18A, RPL19, RPL21, RPL22, RPL22L1, RPL23, RPL23A, RPL24, RPL26, RPL26L1, RPL27, RPL27A, RPL28, RPL29, RPL3, RPL30, RPL31, RPL32, RPL34, RPL35, RPL35A, RPL36, RPL36AL, RPL37, RPL37A, RPL38, RPL4, RPL5, RPL6, RPL7, RPL7A, RPL8, RPL9, RPLP2, RPN1, RPP30, RPP40, RPS11, RPS12, RPS13, RPS14, RPS15, RPS15A, RPS16, RPS17, RPS18, RPS19, RPS2, RPS20, RPS21, RPS23, RPS24, RPS25, RPS27, RPS27A, RPS28, RPS29, RPS3, RPS3A, RPS4X, RPS4Y1, RPS5, RPS6, RPS6KA4, RPS7, RPS8, RPS9, RPSA, RPUSD3, RPUSD4, RRBP1, RREB1, RRM1, RRM2, RRP1, RRP12, RRP1B, RRP36, RRP9, RRS1, RSBN1L, RSL1D1, RSRC2, RTCB, RTF1, RTF2, RTRAF, RUVBL1, RUVBL2, S100A11, S100A4, S100A8, SACS, SAFB, SAFB2, SAMD1, SAMHD1, SAP18, SART1, SART3, SBNO1, SCAF4, SCO2, SCRIB, SCYL1, SDAD1, SDC2, SDF2L1, SDHA, SEC13, SEC16A, SEC22B, SEC23B, SEC23IP, SEC24C, SEC61B, SEH1L, SERBP1, SERPINB1, SERPINB6, SERPINH1, SETD2, SF1, SF3A1, SF3A2, SF3A3, SF3B1, SF3B2, SF3B3, SF3B4, SF3B6, SFPQ, SFXN1, SGPL1, SGTA, SH3GL1, SHKBP1, SHMT2, SIN3A, SIRT6, SIRT7, SKIC2, SKP1, SLBP, SLC16A3, SLC25A3, SLC25A5, SLC2A1, SLC3A2, SLC7A5, SLFN11, SLIRP, SLK, SLTM, SMAD2, SMARCA2, SMARCA4, SMARCA5, SMARCAD1, SMARCC1, SMARCC2, SMARCD2, SMC1A, SMC2, SMC3, SMC4, SMC5, SMC6, SMCHD1, SMNDC1, SMU1, SNAP23, SND1, SNRNP200, SNRNP40, SNRNP70, SNRPA, SNRPA1, SNRPB2, SNRPD1, SNRPD2, SNRPD3, SNTB1, SNU13, SNW1, SNX1, SNX2, SNX27, SNX3, SNX33, SNX5, SNX6, SNX9, SOD1, SON, SORBS3, SORD, SP1, SP110, SP3, SPAG5, SPART, SPCS2, SPCS3, SPI1, SPOUT1, SPTLC1, SQOR, SQSTM1, SREK1IP1, SRFBP1, SRM, SRP14, SRP19, SRP54, SRP68, SRP72, SRP9, SRPK1, SRPK2, SRPRA, SRPRB, SRRM1, SRRM2, SRRT, SRSF1, SRSF10, SRSF2, SRSF3, SRSF5, SRSF6, SRSF7, SRSF9, SSB, SSBP1, SSR4, SSRP1, SSU72, STAG2, STAT1, STAT3, STAU2, STEEP1, STIP1, STK10, STK17B, STMN1, STOM, STOML2, STRAP, STT3A, STUB1, SUB1, SUCLG1, SUGP2, SUGT1, SUN2, SUPT16H, SUPT5H, SUPT6H, SURF6, SYNCRIP, SYNE3, TACC3, TAF1, TAF15, TAF2, TAGLN2, TALDO1, TAOK1, TAOK2, TAOK3, TARBP1, TARBP2, TARDBP, TARS1, TASOR, TBC1D15, TBC1D5, TBC1D9B, TBCA, TBCB, TBCD, TBK1, TBKBP1, TBL2, TBL3, TCEA1, TCERG1, TCF25, TCIRG1, TCOF1, TCP1, TDP1, TDP2, TEDC1, TELO2, TFAM, TFB1M, TFB2M, TFCP2, TFRC, TGFB1, THOC1, THOC2, THOC3, THOC6, THOP1, THRAP3, THUMPD1, TIMELESS, TIMM13, TIMM44, TIMM50, TIMM8B, TIPRL, TK1, TKT, TLN1, TLR2, TMA16, TMCO1, TMED10, TMEM109, TMOD3, TMPO, TMSB4X, TMX1, TMX3, TNPO1, TNRC6B, TOLLIP, TOM1, TOMM40, TOP1, TOP2A, TOP2B, TOP3A, TP53, TP53BP1, TPI1, TPM4, TPP1, TPP2, TPR, TPT1, TPX2, TRA2B, TRAF2, TRAP1, TRAPPC3, TRAPPC5, TRIM16, TRIM21, TRIM25, TRIM27, TRIM28, TRIM41, TRIM56, TRIM65, TRIM9, TRIP12, TRIP13, TRIP6, TRIR, TRMT1, TRMT10C, TRMT112, TRMT2A, TRRAP, TSG101, TSN, TSR1, TTC1, TTC27, TTC28, TTC4, TTC7A, TTK, TTLL12, TUBA1B, TUBA1C, TUBA4A, TUBB, TUBB4B, TUBB6, TUBGCP3, TUFM, TXLNA, TXN, TXNDC5, TXNIP, TXNL1, TYK2, U2AF1, U2AF2, U2SURP, UBA1, UBA2, UBA6, UBAP2, UBAP2L, UBE2M, UBE2V2, UBE3A, UBE4A, UBL5, UBP1, UBR4, UBR5, UBTF, UBXN1, UCHL5, UCK2, UFC1, UGGT1, UGP2, UHRF1, UIMC1, UMPS, UNC45A, UNC93B1, UPF1, UPF2, UQCRC1, UQCRC2, URGCP, USO1, USP10, USP11, USP15, USP24, USP39, USP4, USP47, USP5, USP7, USP9X, UTP14A, UTP18, UTP23, UTP3, UTP4, UTP6, VAC14, VAMP8, VARS1, VASP, VAV1, VCL, VCP, VDAC1, VDAC2, VDAC3, VEZF1, VIM, VPS11, VPS16, VPS18, VPS26A, VPS26B, VPS28, VPS29, VPS35, VPS39, VRK3, WAPL, WASHC4, WASHC5, WBP11, WBP2, WDFY4, WDHD1, WDR1, WDR12, WDR18, WDR26, WDR3, WDR36, WDR4, WDR41, WDR43, WDR45, WDR48, WDR5, WDR6, WDR62, WDR74, WDR75, WDR77, WDR81, WDR82, WDR89, WDR90, WEE1, WRNIP1, WT1, WWP2, XAB2, XPO1, XPOT, XRCC4, XRCC5, XRCC6, XRN1, XRN2, YARS1, YBX1, YBX3, YLPM1, YTHDF2, YWHAB, YWHAE, YWHAG, YWHAH, YWHAQ, YWHAZ, ZBTB11, ZBTB7A, ZC3HAV1, ZCCHC17, ZEB2, ZFC3H1, ZFP41, ZGPAT, ZMYM4, ZNF121, ZNF24, ZNF316, ZNF326, ZNF438, ZNF593, ZNF598, ZNF638, ZNF646, ZNF740, ZNF787, ZNFX1, ZNHIT6, ZSWIM8, ZYX, ZZEF1
Column: EMS118351-supplement-Supp_Data_Set_4_13_Aug.xlsx-SupplDataset4-Adhikari-et-al-Supplementary_Dataset_4

Genes (24): ABL1, ABL2, ACAD10, AK2, AURKA, AURKB, CSNK2A2, CSNK2B, DNAJA1, EIF3J, EPHA2, EPHA4, EPHB4, FECH, GRB2, HCK, INCENP, IRAK3, PLK4, PTK2, PTK2B, STK17B, TEC, TNK1
Column: EMS118351-supplement-Supp_Data_Set_1_13_Aug.xlsx-combined-Supplementary_Dataset_1

Genes (1931): AAK1, AARS1, AASDHPPT, ABCB7, ABCD1, ABCD2, ABCD3, ABCE1, ABCF1, ABCF2, ABHD10, ABHD14B, ABL1, ABL2, ABRACL, ACAA2, ACAD10, ACAD11, ACAD8, ACADM, ACADVL, ACAP1, ACAT1, ACAT2, ACLY, ACO2, ACOT7, ACOX1, ACOX3, ACP1, ACSL1, ACSL3, ACSL4, ACTB, ACTG1, ACTL6A, ACTN1, ACTN4, ACTR2, ACTR3, ACVR1, ACVR1B, ACVR2B, ACVRL1, ADCK1, ADH5, ADI1, ADISSP, ADK, ADPGK, ADRM1, ADSL, ADSS2, AFF1, AFF3, AFF4, AGPAT2, AGPAT5, AGPS, AHCY, AHNAK, AHSA1, AIFM1, AIMP1, AIMP2, AIP, AK2, AKAP8L, AKAP9, AKR1A1, AKR1B1, AKR7A2, AKT1, AKT2, AKT3, ALDH18A1, ALDH1B1, ALDH3A2, ALDH9A1, ALDOA, ALDOC, ALG1, ALG3, ALG5, ALG8, ALOX5AP, ALYREF, ANKRD11, ANKRD22, ANKRD44, ANKRD54, ANKRD66, ANP32A, ANP32B, ANP32E, ANXA1, ANXA11, ANXA4, ANXA5, ANXA6, ANXA7, AP1G1, AP1M1, AP1S1, AP2M1, AP3B1, APEH, APEX1, APMAP, APOBEC3C, APRT, ARAF, ARCN1, ARF4, ARF5, ARF6, ARFGAP2, ARFGEF1, ARFGEF3, ARHGAP1, ARHGAP17, ARHGAP45, ARHGDIA, ARHGDIB, ARL8B, ARPC1B, ARPC2, ARPC3, ARPC4, ARPC5, ARRB1, ASNS, ASPH, ASS1, ATAD3A, ATAD3B, ATG14, ATG3, ATIC, ATL3, ATM, ATP12A, ATP13A1, ATP1B3, ATP2A2, ATP2A3, ATP5F1A, ATP5F1B, ATP5F1C, ATP5F1D, ATP5IF1, ATP5ME, ATP5MF, ATP5MG, ATP5MJ, ATP5MK, ATP5PB, ATP5PD, ATP5PO, ATP6V1A, ATP6V1B2, ATP6V1C1, ATP6V1E1, ATP6V1H, ATR, ATXN10, ATXN2L, AUP1, AURKA, AURKB, AXL, AZI2, B2M, BAG2, BAX, BCAP31, BDH1, BECN1, BID, BIN2, BLMH, BLVRB, BMP10, BMP2K, BMPR1A, BMPR2, BOLA2, BPNT1, BRAF, BRD4, BRI3BP, BRIX1, BSG, BTF3, BTK, BUB1, BUB3, BYSL, BZW1, BZW2, C1QBP, C2CD5, C4orf36, C8orf33, CAB39, CABLES1, CABLES2, CACYBP, CAD, CALCOCO2, CALM1, CALR, CAMK2D, CAMK2G, CAMKK2, CAND1, CANX, CAP1, CAPG, CAPN1, CAPRIN1, CAPZA1, CAPZA2, CAPZB, CARD19, CARM1, CASP3, CAT, CBL, CBR1, CBX3, CCAR2, CCDC167, CCDC18, CCDC47, CCDC93, CCNA2, CCNB1, CCNB2, CCNE1, CCNE2, CCNH, CCNI, CCNK, CCNQ, CCNT1, CCNT2, CCT2, CCT3, CCT4, CCT5, CCT6A, CCT6B, CCT7, CCT8, CD44, CD74, CDC37, CDC42, CDC42BPB, CDC42BPG, CDC5L, CDC7, CDIPT, CDK1, CDK10, CDK12, CDK13, CDK16, CDK2, CDK3, CDK4, CDK5, CDK6, CDK7, CDK9, CDS2, CEBPZ, CELF2, CEP152, CEP97, CEPT1, CERS2, CERS5, CERS6, CES1, CFAP46, CFL1, CGN, CHCHD3, CHCHD6, CHEK1, CHI3L1, CHLSN, CHP1, CIAO1, CIAO2B, CIRBP, CISD2, CIT, CKAP5, CKM, CKS1B, CKS2, CLASP2, CLEC11A, CLIC1, CLK1, CLK2, CLK4, CLN6, CLNS1A, CLPP, CLPTM1, CLPTM1L, CLTA, CLTC, CLTCL1, CLUH, CMPK1, CMTM6, CNBP, CNDP2, CNIH4, CNN2, CNOT1, COASY, COBLL1, COG5, COG8, COL6A1, COLGALT1, COMT, COPA, COPB1, COPB2, COPE, COPG1, COPG2, COPS3, COPS4, COPS5, COPS6, COPZ1, COQ8A, CORO1A, CORO1B, CORO1C, CORO7, COTL1, COX15, COX4I1, COX5A, COX5B, COX6C, COX7A2, COXFA4, CPEB3, CPNE1, CPOX, CPS1, CPSF6, CPSF7, CPT1A, CPT2, CRKL, CRYBG2, CS, CSDE1, CSE1L, CSF1R, CSK, CSNK1A1, CSNK1D, CSNK1E, CSNK1G1, CSNK1G2, CSNK1G3, CSNK2A2, CSNK2B, CSRP1, CSTA, CSTB, CTBP1, CTPS1, CTSA, CTSB, CTSC, CTSD, CTSZ, CTTNBP2NL, CYB5B, CYB5R3, CYBA, CYC1, CYCS, CYP26A1, CYRIB, DAD1, DAP3, DARS1, DBI, DBNL, DCAF7, DCD, DCK, DCPS, DCTD, DCTN1, DCTN2, DCTPP1, DCXR, DDB1, DDOST, DDX1, DDX17, DDX18, DDX21, DDX24, DDX39A, DDX42, DDX5, DDX6, DECR1, DECR2, DEK, DENND3, DERL2, DHCR24, DHCR7, DHPS, DHX15, DHX30, DHX9, DIABLO, DIAPH1, DICER1, DIO1, DKC1, DLAT, DLD, DMPK, DNAJA1, DNAJA2, DNAJA3, DNAJB1, DNAJB12, DNAJC7, DNAJC9, DNM1L, DNM2, DNMT1, DNPEP, DNPH1, DOCK2, DOCK8, DPM1, DPM3, DPP3, DPP9, DPYSL2, DPYSL3, DRC4, DRG1, DSC1, DSG1, DSP, DTYMK, DUSP3, DUT, DYM, DYNC1H1, DYNC1I2, DYNC1LI1, DYNLL1, DYNLL2, DYRK1A, DYRK1B, E2F4, EBNA1BP2, EBP, ECH1, ECHS1, EDC4, EDF1, EEF1A2, EEF1B2, EEF1D, EEF1E1, EEF1G, EEF2, EFCAB14, EFHD2, EFR3A, EFTUD2, EGFL7, EI24, EIF2A, EIF2AK1, EIF2AK4, EIF2B1, EIF2B3, EIF2S1, EIF2S2, EIF3A, EIF3B, EIF3D, EIF3E, EIF3F, EIF3G, EIF3H, EIF3I, EIF3J, EIF3K, EIF3L, EIF3M, EIF4A1, EIF4A2, EIF4A3, EIF4B, EIF4E, EIF4G1, EIF4G2, EIF4H, EIF5, EIF5B, EIF6, ELAVL1, ELL3, ELOB, ELOC, ELOVL1, ELOVL5, EMD, ENDOD1, ENO1, ENTPD5, EPDR1, EPHB3, EPHB4, EPHB6, EPRS1, ERCC2, ERH, ERI1, ERLIN1, ERLIN2, ERMP1, ERN1, ERO1A, ERP29, ERP44, ESD, ESPL1, ESYT1, ESYT2, ETF1, ETFA, ETFB, EWSR1, EZR, FABP5, FADS1, FADS2, FAF1, FAH, FANCI, FAR1, FARSA, FARSB, FASN, FASTKD4, FAU, FAXDC2, FBL, FBXL3, FDFT1, FDPS, FECH, FEN1, FER, FERMT3, FES, FGR, FH, FIBP, FKBP1A, FKBP3, FKBP4, FKBP5, FKBP8, FLAD1, FLII, FLNA, FLT3, FMNL1, FN3KRP, FNTA, FRG1, FSCN1, FTH1, FTL, FUBP1, FUS, FYN, G3BP1, G3BP2, G6PD, GAK, GALC, GALE, GALK1, GANAB, GAPDH, GAPVD1, GART, GATD3, GBE1, GCDH, GCN1, GDI2, GEMIN4, GEMIN5, GET3, GFM1, GGH, GHDC, GLMN, GLO1, GLOD4, GLRX3, GLS, GLUL, GMFG, GMPS, GNA13, GNAI2, GNAI3, GNB1, GNB2, GNB4, GNL3, GOLT1B, GOT1, GOT2, GPAT4, GPI, GPS1, GRAMD1A, GRB2, GREB1, GRHPR, GRK2, GRK6, GRPEL1, GRSF1, GSDMD, GSK3A, GSK3B, GSKIP, GSR, GSS, GSTK1, GSTO1, GSTP1, GTF2I, GTF3C4, GTPBP4, GZMA, H1-4, H1-5, H4C1, HACD3, HACL2, HADH, HADHA, HADHB, HARS1, HASPIN, HAT1, HAX1, HCCS, HCFC1, HCK, HCLS1, HDAC1, HDAC10, HDAC2, HDAC6, HDGF, HDHD5, HDLBP, HEXB, HHLA1, HIBCH, HIGD1A, HINT1, HIPK1, HIPK2, HIPK3, HK1, HK2, HLA-A, HLA-B, HLA-C, HM13, HMGB1, HMGB2, HMGB3, HMGCL, HMGCR, HMGCS1, HMGN1, HMOX2, HNRNPA0, HNRNPA2B1, HNRNPA3, HNRNPAB, HNRNPC, HNRNPD, HNRNPF, HNRNPH3, HNRNPK, HNRNPL, HNRNPM, HNRNPR, HNRNPU, HNRNPUL1, HNRNPUL2, HP1BP3, HPSE2, HS2ST1, HSD17B10, HSD17B11, HSD17B12, HSD17B4, HSP90AA1, HSP90AB1, HSP90B1, HSPA14, HSPA1L, HSPA4, HSPA5, HSPA8, HSPA9, HSPB1, HSPBP1, HSPD1, HSPE1, HSPH1, HTT, HUWE1, HVCN1, HYCC1, HYCC2, HYOU1, IAH1, IARS1, IARS2, IDH1, IDH2, IDH3A, IDH3B, IGF1R, IGF2BP1, IGF2R, IGSF10, IKBKE, IKZF1, IKZF3, IL1RAP, ILF2, ILF3, ILK, IMMT, IMPDH2, INCENP, INSR, INTS7, IPO4, IPO5, IPO7, IQGAP1, IQSEC2, IRAK1, IRAK3, IRAK4, ITGAL, ITGAX, ITGB2, ITM2C, IVD, JAGN1, JAK1, JAK2, JUP, KARS1, KAT2A, KATNAL2, KCNAB2, KDELR1, KDM1A, KDSR, KHDRBS1, KHK, KHSRP, KIF15, KIF2A, KIZ, KLC1, KLHL12, KLHL25, KMT2A, KPNA2, KPNA3, KPNB1, KPRP, KRT18, KRT6B, KRTCAP2, KTN1, LACTB, LAGE3, LAMB2, LAMP1, LAMP2, LAP3, LARP1, LARP7, LARS1, LASP1, LATS1, LATS2, LBR, LCP1, LDHA, LDHB, LETM1, LETMD1, LGALS1, LGALS3BP, LGALS9, LIMK1, LIMK2, LMAN1, LMAN2, LMBR1, LMBRD2, LMNA, LMNB1, LNX1, LONP1, LPCAT1, LPCAT3, LRPPRC, LRRC15, LRRC47, LRRC59, LRRFIP1, LSM1, LSM12, LSM14A, LSM2, LSM6, LSS, LTA4H, LTN1, LYAR, LYN, LYPLA1, LYPLA2, LYZ, M6PR, MAD2L1, MAGI1, MAGT1, MAN2B1, MAP2K1, MAP2K2, MAP2K3, MAP2K4, MAP2K5, MAP2K6, MAP3K1, MAP3K11, MAP3K12, MAP3K2, MAP3K20, MAP3K3, MAP3K4, MAP3K5, MAP3K6, MAP4, MAP4K1, MAP4K2, MAP4K3, MAP4K5, MAPK1, MAPK10, MAPK11, MAPK14, MAPK15, MAPK3, MAPK7, MAPK8, MAPK9, MAPKAPK5, MAPRE1, MARK2, MARK3, MARK4, MAT2A, MAT2B, MATR3, MBOAT1, MBOAT7, MCCC2, MCM2, MCM3, MCM4, MCM5, MCM6, MCM7, MCMBP, MCU, MDH1, MDH2, MDN1, ME2, MELK, METAP2, MFSD1, MGST1, MICOS13, MIDEAS, MIF, MKI67, MKNK1, MLEC, MLH3, MLLT1, MLST8, MNAT1, MNDA, MOB3A, MOGS, MORC4, MPDU1, MRC2, MRI1, MRPL11, MRPL12, MRPL13, MRPL19, MRPL21, MRPL23, MRPL3, MRPL38, MRPL39, MRPL4, MRPL43, MRPL46, MRPL50, MRPL53, MRPS10, MRPS11, MRPS14, MRPS15, MRPS17, MRPS18B, MRPS2, MRPS22, MRPS23, MRPS25, MRPS26, MRPS27, MRPS28, MRPS31, MRPS33, MRPS34, MRPS35, MRPS6, MRPS7, MRPS9, MRTO4, MSH2, MSMO1, MSN, MT-ATP6, MT-CO1, MT-CO2, MT-ND1, MT-ND4, MT-ND5, MTAP, MTCH2, MTDH, MTHFD1, MTOR, MTPN, MTX2, MYADM, MYBBP1A, MYDGF, MYH14, MYH9, MYL6, MYLK, MYLK3, MYO1G, MYO5C, NAA10, NAA15, NAA50, NACA, NADK2, NAE1, NAMPT, NANS, NAP1L1, NAP1L4, NAPA, NARS1, NASP, NAT10, NAV2, NCAPH, NCBP1, NCBP2, NCCRP1, NCKAP1L, NCLN, NCSTN, NDRG1, NDUFA13, NDUFA6, NDUFA8, NDUFB10, NDUFB4, NDUFB9, NDUFS1, NDUFS3, NEDD8, NEK2, NEK3, NEK6, NEK7, NEK9, NEMP1, NHERF1, NHP2, NIFK, NIP7, NIPSNAP1, NIT1, NIT2, NLK, NLN, NME1, NMRAL1, NNT, NOLC1, NONO, NOP10, NOP2, NOP56, NOXA1, NPEPPS, NPM1, NQO1, NQO2, NRBF2, NRDC, NSF, NSFL1C, NSUN2, NT5DC2, NUBP2, NUCLEOLIN, NUDC, NUDT1, NUDT14, NUDT21, NUDT5, NUMA1, NUP155, NUP160, NUP188, NUP205, NUP210, OGDH, OGFR, OLA1, OPA1, ORMDL3, OSGEP, OSTC, OTUB1, OTUD4, OTUD5, OXA1L, OXCT1, P4HA1, P4HB, PA2G4, PABPC4, PAFAH1B1, PAFAH1B2, PAFAH1B3, PAG1, PAICS, PAK1IP1, PAK2, PAK4, PAK5, PARK7, PARL, PARP1, PARP16, PARVG, PASK, PCBP1, PCID2, PCMT1, PCNA, PCNX3, PCYOX1L, PCYT2, PDCD10, PDCD4, PDCD6, PDCD6IP, PDE12, PDE7A, PDHA1, PDHB, PDHX, PDIA3, PDIA4, PDIA6, PDLIM1, PDS5A, PDS5B, PDXK, PEBP1, PEF1, PFAS, PFKL, PFKM, PFKP, PFN1, PGAM1, PGAM5, PGBD4, PGD, PGK1, PGLS, PGM1, PGM2, PGP, PGR, PGRMC2, PHB1, PHB2, PHF14, PHF5A, PHGDH, PHKA1, PHKA2, PHKB, PHKG2, PI4KA, PI4KB, PIGS, PIGT, PIGU, PIK3AP1, PIK3C2A, PIK3C2B, PIK3C3, PIK3CA, PIK3CB, PIK3CD, PIK3CG, PIK3R1, PIK3R2, PIK3R3, PIK3R4, PIK3R5, PIKFYVE, PIM1, PIM2, PIM3, PIN1, PIP, PITPNA, PITPNB, PKM, PKMYT1, PKN1, PKN2, PKN3, PLEC, PLEK, PLGRKT, PLIN3, PLK1, PLK4, PLOD1, PLPBP, PLXNB1, PMPCA, PMPCB, PMVK, PNP, POLD1, POLD2, POLR1C, POLR1E, POLR2E, POLR2H, POLRMT, POP1, PPA1, PPAT, PPIA, PPIB, PPID, PPM1G, PPP1CA, PPP1CC, PPP1R7, PPP2R1A, PPP2R2A, PPP4C, PPP4R2, PPP4R3A, PPP5C, PPP6C, PPP6R1, PPT1, PRAMEF19, PRCP, PRDX1, PRDX2, PRDX3, PRDX4, PRDX6, PREP, PRKAA1, PRKAB1, PRKAB2, PRKACA, PRKACB, PRKACG, PRKAG1, PRKAG2, PRKAR1A, PRKAR2A, PRKCA, PRKCB, PRKCD, PRKCI, PRKCQ, PRKCSH, PRKD2, PRKD3, PRKDC, PRKRA, PRMT1, PRMT5, PRPF19, PRPF40A, PRPF8, PRSS3, PRSS56, PRSS57, PRTN3, PSAT1, PSMA1, PSMA2, PSMA3, PSMA4, PSMA5, PSMA6, PSMB1, PSMB2, PSMB3, PSMB4, PSMB5, PSMB6, PSMB8, PSMC1, PSMC2, PSMC3, PSMC4, PSMC5, PSMC6, PSMD1, PSMD11, PSMD12, PSMD13, PSMD14, PSMD2, PSMD3, PSMD4, PSMD5, PSMD6, PSMD7, PSMD8, PSME1, PSME2, PSME3, PSPC1, PSTPIP2, PTBP1, PTCD3, PTDSS1, PTDSS2, PTGES2, PTGES3, PTGR3, PTK2, PTK2B, PTK6, PTMA, PTPA, PTPN6, PTRH2, PUF60, PUM3, PURA, PURB, PUS1, PWP1, PXMP4, PYCARD, PYCR1, PYGB, PYGL, RAB10, RAB14, RAB18, RAB1A, RAB1B, RAB21, RAB27A, RAB2A, RAB35, RAB39A, RAB5A, RAB5B, RAB5C, RAB7A, RAB8A, RABL3, RAC1, RAC2, RACK1, RAD23B, RAD50, RAF1, RAN, RANBP1, RANBP2, RANGAP1, RAPGEF6, RARRES1, RARS1, RASSF2, RASSF5, RAVER1, RBBP4, RBBP7, RBL1, RBL2, RBM14, RBM17, RBM3, RBM39, RBM8A, RCC1, RCC2, RDX, RECQL, RER1, RFC1, RFC2, RFC3, RFC4, RFC5, RFT1, RHOA, RHOG, RIOK2, RIPK2, RIPK3, RNASEH2A, RNH1, RNPEP, RO60, ROCK1, ROCK2, ROR2, RPA1, RPA2, RPA3, RPAP1, RPF2, RPL10, RPL10A, RPL11, RPL12, RPL13, RPL13A, RPL14, RPL15, RPL17, RPL18, RPL18A, RPL19, RPL21, RPL22, RPL22L1, RPL23, RPL23A, RPL24, RPL27, RPL27A, RPL28, RPL29, RPL3, RPL30, RPL31, RPL34, RPL35, RPL35A, RPL36, RPL36A, RPL36AL, RPL37A, RPL38, RPL4, RPL5, RPL6, RPL7, RPL7A, RPL8, RPL9, RPLP1, RPLP2, RPN1, RPN2, RPS10, RPS11, RPS12, RPS13, RPS14, RPS15, RPS15A, RPS16, RPS17, RPS18, RPS19, RPS2, RPS20, RPS21, RPS23, RPS24, RPS25, RPS27, RPS27L, RPS28, RPS29, RPS3, RPS3A, RPS4X, RPS4Y2, RPS5, RPS6, RPS6KA1, RPS6KA3, RPS6KA4, RPS6KA5, RPS6KB1, RPS7, RPS8, RPS9, RPSA, RRBP1, RRM1, RRM2, RRP12, RRP15, RRS1, RSU1, RTCB, RTN3, RTTN, RUBCN, RUVBL1, RUVBL2, RYR2, S100A11, S100A4, S100A6, S100A8, S100A9, SACK1H, SACM1L, SAE1, SAMHD1, SAMM50, SART3, SCAMP2, SCAMP3, SCD, SCN5A, SCO2, SCP2, SDF2L1, SDHA, SDHB, SEC11A, SEC13, SEC16A, SEC22B, SEC23A, SEC23B, SEC24C, SEC61B, SEC61G, SEC63, SEL1L, SERBP1, SERPINB12, SERPINC1, SERPINH1, SF1, SF3A1, SF3A3, SF3B1, SF3B2, SF3B3, SF3B5, SF3B6, SFN, SFPQ, SFXN1, SGK3, SGTA, SH3BGRL, SH3BGRL3, SH3GL1, SHMT2, SIGMAR1, SIK2, SIK3, SKIC2, SKIDA1, SKP1, SKP2, SLC16A1, SLC16A3, SLC1A4, SLC1A5, SLC25A1, SLC25A11, SLC25A13, SLC25A17, SLC25A3, SLC25A5, SLC2A1, SLC2A5, SLC30A7, SLC33A1, SLC35B2, SLC35E1, SLC38A2, SLC39A11, SLC39A14, SLC39A3, SLC39A7, SLC3A2, SLC43A3, SLC44A1, SLC5A6, SLC7A1, SLC7A5, SLC9A6, SLIRP, SLK, SLMAP, SLU7, SMARCB1, SMARCC1, SMARCC2, SMC1A, SMC2, SMC3, SMC4, SMPD4, SMS, SMU1, SND1, SNRNP200, SNRPA, SNRPA1, SNRPB2, SNRPD1, SNRPD2, SNRPD3, SNRPE, SNRPF, SNU13, SNX1, SNX17, SNX2, SNX3, SNX5, SOAT1, SOD1, SON, SORD, SOS1, SPCS2, SPCS3, SPEG, SPG11, SPN, SPOUT1, SPR, SPTLC1, SPTLC2, SQOR, SQSTM1, SRC, SRM, SRMS, SRP14, SRP54, SRP68, SRP72, SRP9, SRPRA, SRRM2, SRRT, SRSF1, SRSF2, SRSF3, SRSF5, SRSF6, SRSF7, SSB, SSBP1, SSR1, SSR3, SSR4, SSRP1, ST18, STAU1, STAU2, STING1, STIP1, STK10, STK11, STK16, STK17B, STK3, STK4, STMN1, STMN2, STOM, STOML2, STRADA, STRAP, STT3A, STT3B, STX10, STXBP1, STXBP2, STXBP3, SUB1, SUCLA2, SUCLG1, SUCLG2, SUGT1, SUMO1, SUMO2, SUN2, SUPT16H, SURF4, SUV39H2, SV2A, SWAP70, SWT1, SYK, SYNCRIP, SYNE1, SYNGR1, SYNGR2, SYNRG, SYPL1, SYVN1, TAGLN2, TALDO1, TANK, TAOK1, TAOK2, TAOK3, TAP2, TAPBP, TARDBP, TARS1, TBCA, TBCB, TBK1, TBKBP1, TCEA1, TCERG1, TCOF1, TCP1, TEC, TECR, TELO2, TESK1, TESK2, TEX10, TEX264, TFAM, TFRC, TGFBR1, TGFBR2, TGFBR3, TGM3, THEM6, THOP1, THUMPD3, TIA1, TIAL1, TIMM44, TIMM50, TIMMDC1, TK1, TKT, TLK2, TLN1, TM9SF1, TM9SF2, TM9SF3, TMA16, TMCO1, TMED10, TMED2, TMED9, TMEM106B, TMEM109, TMEM161A, TMEM165, TMEM192, TMEM205, TMEM245, TMEM258, TMEM33, TMEM41B, TMEM43, TMEM70, TMEM97, TMPO, TMX1, TNK2, TNS3, TOMM70, TOP1, TOR1AIP1, TP53RK, TPD52L1, TPI1, TPM4, TPP1, TPP2, TPR, TPRKB, TPT1, TRA2B, TRAF2, TRAIP, TRAM1, TRAP1, TRAPPC3, TRIM21, TRIM25, TRIM28, TRIM54, TRIM56, TRMT6, TSN, TSPO, TSR1, TST, TTC1, TTC14, TTC22, TTC7A, TTC7B, TTK, TTLL11, TTLL12, TTN, TUBA1B, TUBA1C, TUBA4A, TUBAL3, TUBB, TUBB3, TUBB4A, TUBB4B, TUBB6, TUBB8, TUBGCP3, TUFM, TWF2, TXLNA, TXN, TXNDC12, TXNDC17, TXNDC5, TXNL1, TXNRD1, TYK2, TYMP, U2AF1, U2AF2, U2SURP, UBA1, UBA2, UBA3, UBA5, UBAP2L, UBE2I, UBE2L3, UBE2M, UBE2Z, UBE3A, UBE3C, UBR5, UBTF, UCHL3, UCHL5, UFL1, UGGT1, UGP2, UHMK1, UHRF1, ULK1, ULK3, UMPS, UNC13D, UNC45A, UNC93B1, UPF1, UQCR10, UQCRC1, UQCRC2, UQCRH, URB2, USO1, USP10, USP14, USP22, USP31, USP5, USP7, UVRAG, VAC14, VAMP8, VAPA, VARS1, VASP, VAT1, VAV1, VCL, VCP, VCPIP1, VDAC1, VDAC2, VDAC3, VIM, VKORC1L1, VMP1, VPS29, VPS35, VPS4B, WARS1, WASHC4, WBP11, WBP2, WDR1, WDR12, WDR18, WDR19, WDR5, WEE1, XPO1, XPO5, XPO6, XPO7, XPOT, XRCC5, XRCC6, XRN2, XXYLT1, YARS1, YEATS4, YES1, YIF1A, YIF1B, YIPF5, YTHDF2, YWHAB, YWHAE, YWHAG, YWHAH, YWHAQ, YWHAZ, ZC3HAV1, ZNF502, ZNF787, ZW10, ZWILCH, ZYX
Column: EMS118351-supplement-Supp_Data_Set_1_13_Aug.xlsx-JB170_profile-Unnamed_2

Paper: PMC7610535 (part 1 of 2)
